Paper: PMC10937984
Gene lists read by software from the paper's tables and supplementary files (Rummagene). Names were converted to human gene symbols, whatever the organism studied; row order is not kept.

Column: 41598_2024_Article_56724.nxml-Table_1-Gene
Genes (6): ADK, GAPDH, RPLP0, RPS13, TUB, UBC
